Paper: PMC13812827
Gene lists read by software from the paper's tables and supplementary files (Rummagene). Names were converted to human gene symbols, whatever the organism studied; row order is not kept.

Column: v1.xml-Table_1-Gene
Genes (5): RBM20, TTN, SCN5A, LMNA, FLNC
